Paper: PMC3771916
Source: Rummagene, which extracts columns of genes from supplementary tables. Genes are given as human symbols even where the study used another organism, and not in the table's order.

Column: pone.0075427.nxml--Unnamed_4
Caption: the low-flexibility group, with the; exception of three individuals who exhibited mixed groups assignments. **Table 1**  Fluidity, flexibility and Cscores scoresS17S1S23S8S16S24S14S15S13S5S21S2
Genes (9): PSMD1, RPS13, RPS15, RPS16, RPS17, RPS21, RPS23, RPS24, RPS5
